Gene lists read by software from the paper's tables and supplementary files (Rummagene). Names were converted to human gene symbols, whatever the organism studied; row order is not kept.

Genes (5): ACSL4 FTH1 GAPDH GPX4 NCOA4
Column: DataSheet1.DOCX-0-Primers

Paper: PMC11220284
